Paper: PMC3968830
Source: Rummagene, which extracts columns of genes from supplementary tables. Genes are given as human symbols even where the study used another organism, and not in the table's order.

Column: v1.xml-Table_2-Gene
Genes (13): BMP10, BMP2, BMP3, BMP4, BMP6, CSF1, CSF2, CSF3, GDF2, GDF9, TNFSF10, TNFSF4, TNFSF8

Column: v1.xml-Table_3-Gene
Genes (13): ERAP1, GDF15, IFNA4, IFNA5, IL11, IL12A, IL17C, IL36RN, IL9, INHBA, LTA, S100A11, TNFSF4

Column: v1.xml-Table_4-Gene
Genes (11): BMP2, IFNA5, IK, IL12A, IL17C, IL27, IL5, IL6, INHBA, SPP1, THPO
